Paper: PMC12402804
Source: Rummagene, which extracts columns of genes from supplementary tables. Genes are given as human symbols even where the study used another organism, and not in the table's order.

Column: cir-25-0156_table_s2_suppst2.xlsx-PDOT_profiling-Antibodies_used_in_the_PDOTs_study
Genes (6): CD19 CD33 CD4 CD8A NCAM1 PTPRC
